Gene lists read by software from the paper's tables and supplementary files (Rummagene). Names were converted to human gene symbols, whatever the organism studied; row order is not kept.

Genes (199): ABCF2, ACACA, ACLY, ACSL3, ACTR2, ACTR3, ADD3, ADIPOR2, AK4, ALDOA, ARPC5L, ASNS, ATP2A2, ATP5MC1, ATP6V1D, AURKA, BCAT1, BHLHE40, BTG2, BUB1, CACYBP, CALR, CANX, CCNF, CCNG1, CCT6A, CD9, CDC25A, CDKN1A, CFP, COPS5, CORO1A, CTH, CTSC, CXCR4, CYB5B, CYP51A1, DAPP1, DDIT3, DDIT4, DDX39A, DHCR24, DHCR7, EBP, EDEM1, EEF1E1, EGLN3, EIF2S2, ELOVL5, ELOVL6, ENO1, EPRS1, ERO1A, ETF1, FADS1, FADS2, FDXR, FGL2, FKBP2, G6PD, GAPDH, GBE1, GCLC, GGA2, GLA, GLRX, GMPS, GOT1, GPI, GSK3B, GSR, GTF2H1, HK2, HMBS, HMGCR, HMGCS1, HPRT1, HSP90B1, HSPA4, HSPA5, HSPA9, HSPD1, HSPE1, IDH1, IDI1, IFI30, IFRD1, IGFBP5, IMMT, INSIG1, ITGB2, LDHA, LDLR, LGMN, LTA4H, M6PR, MAP2K3, MCM2, MCM4, ME1, MLLT11, MTHFD2, MTHFD2L, NAMPT, NFIL3, NFKBIB, NFYC, NHERF1, NIBAN1, NMT1, NUFIP1, NUP205, NUPR1, P4HA1, PDAP1, PDK1, PFKL, PGK1, PGM1, PHGDH, PIK3R3, PITPNB, PLK1, PLOD2, PNO1, PNP, POLR3G, PPA1, PPIA, PPP1R15A, PRDX1, PSAT1, PSMA3, PSMA4, PSMB5, PSMC2, PSMC4, PSMC6, PSMD12, PSMD13, PSMD14, PSME3, PSMG1, PSPH, QDPR, RAB1A, RDH11, RIT1, RPA1, RPN1, RRM2, RRP9, SC5D, SCD, SDF2L1, SEC11A, SERP1, SERPINH1, SHMT2, SKAP2, SLA, SLC1A4, SLC1A5, SLC2A1, SLC2A3, SLC37A4, SLC6A6, SLC7A11, SLC7A5, SORD, SQLE, SQSTM1, SRD5A1, SSR1, STARD4, STC1, STIP1, SYTL2, TBK1, TCEA1, TES, TFRC, TM7SF2, TMEM97, TOMM40, TPI1, TRIB3, TUBA4A, TUBG1, TXNRD1, UBE2D3, UCHL5, UFM1, UNG, USO1, VLDLR, WARS1, XBP1, YKT6
Column: 41467_2024_48134_MOESM5_ESM.xlsx-Figure_4-Unnamed_19

Paper: PMC11099035
